Paper: PMC4498499
Gene lists read by software from the paper's tables and supplementary files (Rummagene). Names were converted to human gene symbols, whatever the organism studied; row order is not kept.

Column: 12863_2015_246_MOESM1_ESM.docx-0-Unnamed_1
Genes (10): TFRC, TFR2, TEX14, TF, ABO, FADS2, BMAL1, NAT2, TMPRSS6, HFE

Column: 12863_2015_246_MOESM1_ESM.docx-1-Nearest_gene
Genes (6): PINX1, PIK3CG, ZHX2, APOC1, EDNRA, CDKN2B
